Paper: PMC3309961
Gene lists read by software from the paper's tables and supplementary files (Rummagene). Names were converted to human gene symbols, whatever the organism studied; row order is not kept.

Column: 1471-2156-13-12-S5.DOCX-0-1
Caption: In the GENECARD sample, 102 SNPs in 4**5**  Additional file 5Linkage results for SNPs with early-onset CAD in the GENECARD cohort. Displayed are linkage results for the GENECARD sample. All SNPs with two-point lod scores ≥ 1.5 are listed followed by their genic location, base pair position, individual lod score, and genetic model used  Click here for file
Genes (8): CHSY3 ZCCHC10 PCBD2 GRAMD2B PRELID2 HSPA4 SPOCK1 FSTL4

Column: 1471-2156-13-12-S7.DOCX-0-1
Caption: In the CATHGEN sample, we found 1**7**  Additional file 7Association of SNPs with CAD for GENECARD proband vs. CATHGEN controls sample set. Displayed are the results of the GENECARD proband-CATHGEN control analysis, with all significant SNPs listed followed by their genic location, base pair position, p-value, odds ratio, and 95% confidence intervals for the genotypic and allelic models used  Click here for file
Genes (43): FSTL4 PPP2R2B GALNT10 PRR16 GRIA1 EBF1 SLC22A5 PCDHGA12 TIMD4 CAMK2A PRELID2 FAT2 TNIP1 SLC22A4 FBN2 TCERG1 CLINT1 PPARGC1B ARAP3 ADAMTS19 SNX24 SPOCK1 GABRG2 SLC36A1 IL12B NRG2 CEP120 SIL1 CDC25C RBM27 HARS2 PCDHA6 HDAC3 GNPDA1 NIPAL4 FCHSD1 GABRB2 GRAMD2B DIAPH1 KDM3B ZCCHC10 FAM13B SLC25A2

Column: 1471-2156-13-12.nxml--Gene
Caption: available for 827 individuals in the GENECARD cohort, with a mean LDL-C concentration of **1**  Association results for chromosome 5q31 SNPs with LDL-cholesterol traits in the combined GENECARD and CATHGEN cohortsPRELID2ADAMTS19intergenicTNFAIP8SIL1SPOCK1RP11-166A12.1PPP2R2BATP10BCTC-228N24.3SPARCFAM71BSLC27A6DMXL1GABRG2TRPC7ITKSLC36A2MEGF10PPARGC1BSLC6A7SH3RF2HAVCR2NR3C1SGCDSNX24SRFBP1FBN2EBF1ARSI
Genes (27): SPARC PPARGC1B DMXL1 FBN2 PRELID2 GARIN3 ARSI SNX24 MEGF10 PPP2R2B HAVCR2 TRPC7 SH3RF2 ITK ATP10B SIL1 SRFBP1 EBF1 SLC27A6 ADAMTS19 NR3C1 SLC6A7 GABRG2 SLC36A2 TNFAIP8 SPOCK1 SGCD

Column: 1471-2156-13-12-S2.DOCX-0-1
Caption: of the overall study populations have been reported [9]. LDL-C measurements were available for 8**2**  Additional file 2Genes associated with LDL cholesterol traits in the CATHGEN cohort. Displayed are the results for association of SNPs with LDLP levels in the CATHGEN sample. The significant SNPs are shown followed by the genic location, base pair position, and the corresponding p-value. SNPs within our four key candidate genes are presented in bold  Click here for file
Genes (42): CAMK2A MEGF10 CEP120 DTWD2 ATP10B TCERG1 SYNPO FAT2 PRELID2 SGCD SLC25A48 TIMD4 SLC6A7 TRPC7 SRFBP1 DNAJC18 TNFAIP8 PPP2R2B SLC27A6 SEPTIN8 EBF1 PCYOX1L SPOCK1 GRIA1 ADAMTS19 FSTL4 RBM22 SLC36A2 SPARC GLRA1 GALNT10 FBN2 DIAPH1 HAVCR2 NDFIP1 PPARGC1B NR3C1 GABRG2 DMXL1 SIL1 ATOX1 ARHGAP26

Column: 1471-2156-13-12-S8.DOCX-0-1
Caption: In the CATHGEN sample, we found 17**8**  Additional file 8Association of SNPs with Degree of Atherosclerosis in the Aorta Samples. Displayed are results of association of SNPs with degree of atherosclerosis in the aorta samples, with each significant SNP listed followed by their genic position, base pair position, p-value, odds ratio, and 95% confidence interval for the genotypic and allelic models  Click here for file
Genes (39): PCDHGA12 ATP10B SPOCK1 SAR1B PRR16 EBF1 HAVCR2 GM2A CCNJL RAPGEF6 ANKHD1 ADAMTS19 ACSL6 DTWD2 PCDHA6 DNAJC18 MACROH2A1 FSTL4 GABRB2 SLC22A5 PRELID2 PPP2R2B MEGF10 HTR4 FNIP1 GRAMD2B GRXCR2 NRG2 HSPA4 STK32A CHSY3 GRIA1 FBN2 JAKMIP2 FAXDC2 JADE2 SLC25A2 SGCD SRFBP1

Column: 1471-2156-13-12-S4.DOCX-0-1
Caption: In the GENECARD sample, 102 SNPs in **4**  Additional file 4Association of SNPs with CAD in the GENECARD cohort. Displayed are results of the qualitative analysis using APL in the GENECARD sample. All significant SNPs are shown followed by their genic location, base pair position, and their corresponding p-values. Results within our four key candidate genes are displayed in bold  Click here for file
Genes (34): PPP2R2B SPOCK1 DDX46 HDAC3 SLC27A6 ZNF474 ADAMTS19 FSTL4 PCDH1 FABP6 GALNT10 SYNPO SLC22A4 CLINT1 C1QTNF2 TCERG1 SRFBP1 ABLIM3 RNF14 FAT2 SPINK6 ATP10B MEGF10 GABRG2 ZCCHC10 KLHL3 SEC24A SNX24 DIAPH1 ITK CHSY3 TIGD6 THG1L EBF1

Column: 1471-2156-13-12-S6.DOCX-0-1
Caption: we found 178 SNPs in 58 genes that were associated with CAD (Additional File **6**)  Additional file 6Association of SNPs with CAD in the CATHGEN Cohort. Displayed are all significant results for the case-control analysis of SNPs with CAD in the CATHGEN sample. Each significant SNP is listed followed by their genic location, base pair, p-value, odds ratio, and 95% confidence interval for the genotypic and allelic models, respectively  Click here for file
Genes (46): PPARGC1B RBM27 ETF1 SIL1 FABP6 DIAPH1 SLC27A6 GNPDA1 DMXL1 HNRNPA0 SYNPO CTNNA1 TIMD4 GRAMD2B FSTL4 LEAP2 HSPA9 SLC22A4 KDM3B CHSY3 ADAMTS19 FAT2 HAND1 ZCCHC10 SLC26A2 SH3TC2 ARHGAP26 GRIA1 PCDHGA12 HDAC3 KCTD16 NR3C1 PRELID2 KLHL3 EBF1 FAM13B SGCD PRRC1 PPP2R2B GABRG2 DNAJC18 SLC22A5 FBN2 GALNT10 TCERG1 SPOCK1
